Gene lists read by software from the paper's tables and supplementary files (Rummagene). Names were converted to human gene symbols, whatever the organism studied; row order is not kept.

Genes (7): CD68, FOXP3, CD163, NCAM1, CD274, CD8A, CD4
Column: 41392_2025_2383_MOESM2_ESM.docx-3-Target

Paper: PMC12436658
